Paper: PMC9851159
Gene lists read by software from the paper's tables and supplementary files (Rummagene). Names were converted to human gene symbols, whatever the organism studied; row order is not kept.

Column: Table_2.xlsx-module_cox_logtpm_sel-gene_name; Table_2.xlsx-module_cox_logtpm_sel-Probe
Caption: , and the survival-related genes of each subtype-specific module were abbreviated as ssMSGs ( **Supplementary Table 2**)  The survival related genes of each subtype specific module; which were mainly located in M5 and M7 (P subtype)  Click here for additional data file
Genes (772): AACS ABCB8 ABCC3 ACADS ACAP1 ACCS ACHE ACOT7 ACTG2 ADA2 ADAMTS14 ADAMTS2 ADCK2 ADI1 ADM ADPRH ADRA1B ADSL ADSS1 AGK AHNAK2 AKIP1 AKR1B1 ALDH1A1 ALDH3B1 ALDOA ALG1 ALKBH4 AMPD3 ANG ANGPTL4 ANKRD1 ANKRD29 ANO7 ANXA11 ANXA2 ANXA2R ANXA4 AP1S1 AP5Z1 APCDD1L APOBEC3F AQP5 AQP9 AREG ARFRP1 ARL9 ARMC10 ARPC1A ARPC1B ARSI ARSL ASL ATG9B ATP6V1B2 B3GAT3 B3GNT8 B4GALT7 B9D1 BACE2 BANK1 BCAP31 BCL2A1 BCL3 BCL7B BDH1 BDKRB2 BET1 BICC1 BICDL1 BIN3 BIRC3 BLVRA BNC2 BRI3 BUD23 C17orf67 C19orf81 C1QTNF1 C1RL C5orf46 C8orf58 CA9 CALML6 CAMK4 CARD19 CASP4 CATSPER1 CBR1 CCDC200 CCDC8 CCL13 CCL2 CCL5 CCL7 CCM2 CCR7 CD151 CD163 CD1D CD247 CD276 CD300E CD40 CD44 CD5 CD58 CD6 CD68 CD7 CD70 CD79B CD81 CD96 CDCP1 CDHR2 CDK2AP2 CEBPB CEBPD CES1 CFAP119 CFAP410 CFH CHAC1 CHI3L1 CHID1 CHPF CHST1 CHST12 CHST2 CITED4 CLASP2 CLCF1 CLDN1 CLEC18B CLEC2B CLEC5A CLIC1 CLIC3 CLN6 CLPTM1L CLTB CLUL1 COL13A1 COL16A1 COL5A1 COL6A1 COL6A2 COL8A1 COPRS COQ10B COX17 CPA4 CPD CPPED1 CPQ CRCP CRELD1 CST3 CST7 CSTA CTSA CTSB CTSD CTSL CTSZ CXCL1 CXCL13 CXCL5 CXCL6 CXCR3 CXCR6 CYB561D2 CYP11A1 DBNL DDRGK1 DEAF1 DEDD2 DENND2A DENND2D DERL3 DES DIRAS3 DNASE1L1 DOK1 DOK2 DOK3 DRAM1 DRG2 DTNBP1 DTX2 DUSP23 DUSP5 DUSP6 DYNLT3 ECE2 EEF1A1 EEF1AKMT1 EEF1B2 EFEMP2 EGFLAM EIF4A2 EIF4H ELANE ELAPOR1 EMILIN1 EMILIN2 EMP3 EN1 ENO1 EOLA1 EPS8L2 ERO1A ETNK2 ETV4 FAH FAM114A1 FAM20C FAM50B FAP FASTK FBF1 FBP1 FBXO17 FBXO27 FCGR2B FCGR2C FCHSD1 FCN1 FCN3 FCRLB FERMT1 FES FGR FKBP1B FN1 FN3KRP FNDC11 FNDC4 FOLR3 FOSL1 FOXP3 FSD1 FUCA1 FURIN FXYD5 FXYD6 G0S2 G6PC3 GALE GALNT6 GAS6 GCHFR GCKR GDI2 GGN GHDC GJB2 GLMP GNA12 GNB2 GPAT3 GPHRA GPR171 GPR3 GPRC5A GRIK1 GRN GSN GSTK1 GUCA1A GUSB GXYLT2 GZMB GZMH H2AC25 H2AJ HAS1 HES5 HES6 HEXA HEXB HFE HK3 HMGCL HOATZ HOXB2 HOXB3 HOXB4 HOXB5 HOXB7 HOXC10 HOXC11 HOXC13 HOXC6 HOXD10 HOXD11 HPCAL1 HPS1 HRAS HS3ST3A1 HSD3B7 HSPB1 HSPB6 HTATIP2 HTR1D HTR7 ICAM1 ICAM3 IER3 IFI30 IFT22 IGFBP2 IGFBP4 IGFBP6 IGLL5 IKBIP IL10RB IL13RA1 IL15 IL18R1 IL1R2 IL27RA IL2RB IL4I1 IL7 IMMP2L IMPDH1 INHA IRX5 ISG20 ITGA3 ITGA5 ITGB5 ITGB7 ITGBL1 ITK ITPKA JADE3 JAML KCNH2 KCNN4 KDELR2 KISS1R KRABD3 KRT17 KRT18 KRT7 KRT8 KRT80 L1CAM LBH LCK LDHA LENG9 LGALS1 LGALS3 LIF LILRA5 LILRA6 LILRB3 LIMK1 LIPT2 LITAF LMAN2 LMNA LOX LOXL1 LPCAT1 LRPAP1 LRRC15 LRRC61 LRRC73 LSM6 LSP1 LTB LTBP2 LY75 LZTS1 MALSU1 MAN1A1 MANBA MAP1LC3A MAP3K7CL MAPRE3 MARCO MBLAC1 MCEMP1 MDH2 MDK MED10 MED7 MEDAG MEFV MET METRNL METTL23 METTL27 MGAT4B MGMT MICALL2 MKRN1 MMAB MME MMP1 MMP10 MMP11 MMP13 MMP14 MMP19 MMP2 MNMIP1 MOB2 MOCOS MOSPD3 MPO MPZL2 MPZL3 MRM2 MRPL23 MRPL36 MRPS33 MRPS6 MT1E MT1G MT1H MT1M MTHFS MTMR14 MUL1 MXRA5 MXRA8 MYL12A MYO1G MZB1 NAGLU NAGS NANS NAP1L4 NBL1 NCEH1 NCF2 NDRG1 NDUFB2 NDUFS6 NFE2 NFKBIE NFKBIZ NGFR NHERF2 NIPAL2 NKG7 NKX3-1 NMNAT3 NMRAL1 NNAT NOD2 NOL3 NQO2 NRG1 NRP1 NRXN3 NSUN5 NT5M NTAN1 NUDCD3 NUDT18 NXPH4 OGFOD3 OLFM1 OLIG1 OLIG2 OSBPL5 OSCAR OSGIN1 P2RX1 P2RY2 P4HA2 P4HA3 P4HB PAMR1 PARVB PCBD1 PCDH15 PCDHGB2 PCOLCE PDAP1 PDCD1 PDGFA PDGFRL PDIA4 PDLIM1 PDLIM4 PDZK1IP1 PF4 PFKFB4 PGBD5 PHB2 PHETA2 PHF11 PHLDA2 PICK1 PIGT PINLYP PITHD1 PJVK PLA2R1 PLAUR PLBD1 PLD3 PLEKHF1 PLK2 PLOD3 PLP2 PLPP5 PLTP PNPLA4 PODNL1 POLD4 POR PPBP PPCDC PPCS PPM1J PPM1M PPP1R16A PRKAR1B PRKRIP1 PRSS36 PSD4 PSMC2 PTGER2 PTGES PTPN18 PTPN2 PTPN7 PTPRN PTPRN2 PTX3 PYCR3 QSOX1 RAB27A RAB34 RAB38 RAB42 RABGEF1 RAC1 RALB RARRES1 RARRES2 RASSF10 RASSF7 RBP1 RCC1L RELB RELL2 RENBP RETN RFX8 RGS14 RGS3 RGS7 RHCG RHOD RIC8A RILPL2 RNASEK RNF135 RNF175 RNH1 RNLS RPA3 RPL13 RPL15 RPL18A RPL29 RPL3 RPL30 RPL39L RPL5 RPL7A RPP25 RPS11 RPS18 RPS19 RPS3 RPS4X RRAS RUNX1 S100A11 S100A13 S100A4 S100A8 S1PR4 SAA1 SACK1H SCG5 SCN9A SDC1 SDC2 SDC4 SDS SECTM1 SELENOM SEM1 SERGEF SERPINA5 SERPINB1 SERPINB6 SERPINB8 SERPINE1 SERPINE2 SERPING1 SERPINH1 SEZ6L SEZ6L2 SFN SGMS2 SGSM1 SH2D2A SHARPIN SHISA5 SHISA6 SHPK SIL1 SIRPG SIRT3 SKAP1 SKAP2 SLA2 SLAMF6 SLC10A3 SLC11A1 SLC16A3 SLC17A9 SLC25A20 SLC25A22 SLC2A3 SLC35G2 SLC35H1 SLC39A13 SLC39A4 SLC45A1 SLC4A3 SLC61A1 SLC66A1 SLC66A3 SLC67A1 SLC6A6 SLC8B1 SMAGP SMIM10L2A SMIM20 SMIM30 SNX10 SNX21 SOCS1 SOCS3 SOD3 SOX8 SP6 SPAG4 SPDYE12 SPDYE21 SPON2 SPP1 SPR SRD5A3 SSBP1 ST3GAL4 STAT4 STC1 STEAP1 STEAP2 STEAP3 STOM STOML1 STX1A STYXL1 SUMF1 SYNDIG1L SYTL2 TACSTD2 TAGLN2 TAX1BP3 TBC1D10C TBL2 TCAF2 TCEAL6 TCIRG1 TCTA TENM2 TEX264 TFR2 TGM2 THBD THBS1 THOC7 TIMM22 TIMP1 TLNRD1 TMBIM1 TMED9 TMEM100 TMEM150A TMEM171 TMEM176A TMEM177 TMEM205 TMEM26 TMEM35B TMEM60 TMEM70 TNFAIP2 TNFRSF10C TNFRSF11B TNFRSF12A TNFRSF14 TNFRSF18 TNFSF12 TNFSF13 TNFSF14 TNFSF4 TNIP1 TNNT1 TOMM7 TP53I13 TPP1 TPRA1 TRADD TRAPPC1 TRAPPC14 TREM1 TRNP1 TRO TSLP TSPAN13 TSPAN2 TSPAN4 TSSC4 TTYH3 TUBA1C TUBB2A TUBG2 TWIST1 TWIST2 UFSP1 ULBP2 UNC119 UPP1 VAMP5 VASN VDR VEGFC VENTX VGF VIT VMP1 VSTM1 VWA1 VWC2L WFDC2 WIPI1 WIPI2 YDJC YIPF1 YKT6 ZC3H12A ZCCHC12 ZDHHC12 ZDHHC18 ZNF394

Column: Table_2.xlsx-module_cox_logtpm_sel-Gene_ID
Genes (770): AACS ABCB8 ABCC3 ACADS ACAP1 ACCS ACHE ACOT7 ACTG2 ADA2 ADAMTS14 ADAMTS2 ADCK2 ADI1 ADM ADPRH ADRA1B ADSL ADSS1 AGK AHNAK2 AKIP1 AKR1B1 ALDH1A1 ALDH3B1 ALDOA ALG1 ALKBH4 AMPD3 ANG ANGPTL4 ANKRD1 ANKRD29 ANO7 ANXA11 ANXA2 ANXA2R ANXA4 AP1S1 AP5Z1 APCDD1L APOBEC3F AQP5 AQP9 AREG ARFRP1 ARL9 ARMC10 ARPC1A ARPC1B ARSI ARSL ASL ATG9B ATP6V1B2 B3GAT3 B3GNT8 B4GALT7 B9D1 BACE2 BANK1 BCAP31 BCL2A1 BCL3 BCL7B BDH1 BDKRB2 BET1 BICC1 BICDL1 BIN3 BIRC3 BLVRA BNC2 BRI3 BUD23 C17orf67 C19orf81 C1QTNF1 C1RL C5orf46 C8orf58 CA9 CALML6 CAMK4 CARD19 CASP4 CATSPER1 CBR1 CCDC200 CCDC8 CCL13 CCL2 CCL5 CCL7 CCM2 CCR7 CD151 CD163 CD1D CD247 CD276 CD300E CD40 CD44 CD5 CD58 CD6 CD68 CD7 CD70 CD79B CD81 CD96 CDCP1 CDHR2 CDK2AP2 CEBPB CEBPD CES1 CFAP119 CFAP410 CFH CHAC1 CHI3L1 CHID1 CHPF CHST1 CHST12 CHST2 CITED4 CLASP2 CLCF1 CLDN1 CLEC18B CLEC2B CLEC5A CLIC1 CLIC3 CLN6 CLPTM1L CLTB CLUL1 COL13A1 COL16A1 COL5A1 COL6A1 COL6A2 COL8A1 COPRS COQ10B COX17 CPA4 CPD CPPED1 CPQ CRCP CRELD1 CST3 CST7 CSTA CTSA CTSB CTSD CTSL CTSZ CXCL1 CXCL13 CXCL5 CXCL6 CXCR3 CXCR6 CYB561D2 CYP11A1 DBNL DDRGK1 DEAF1 DEDD2 DENND2A DENND2D DERL3 DES DIRAS3 DNASE1L1 DOK1 DOK2 DOK3 DRAM1 DRG2 DTNBP1 DTX2 DUSP23 DUSP5 DUSP6 DYNLT3 ECE2 EEF1A1 EEF1AKMT1 EEF1B2 EFEMP2 EGFLAM EIF4A2 EIF4H ELANE ELAPOR1 EMILIN1 EMILIN2 EMP3 EN1 ENO1 EOLA1 EPS8L2 ERO1A ETNK2 ETV4 FAH FAM114A1 FAM20C FAM50B FAP FASTK FBF1 FBP1 FBXO17 FBXO27 FCGR2B FCHSD1 FCN1 FCN3 FCRLB FERMT1 FES FGR FKBP1B FN1 FN3KRP FNDC11 FNDC4 FOLR3 FOSL1 FOXP3 FSD1 FUCA1 FURIN FXYD5 FXYD6 G0S2 G6PC3 GALE GALNT6 GAS6 GCHFR GCKR GDI2 GGN GHDC GJB2 GLMP GNA12 GNB2 GPAT3 GPHRA GPR171 GPR3 GPRC5A GRIK1 GRN GSN GSTK1 GUCA1A GUSB GXYLT2 GZMB GZMH H2AC25 H2AJ HAS1 HES5 HES6 HEXA HEXB HFE HK3 HMGCL HOATZ HOXB2 HOXB3 HOXB4 HOXB5 HOXB7 HOXC10 HOXC11 HOXC13 HOXC6 HOXD10 HOXD11 HPCAL1 HPS1 HRAS HS3ST3A1 HSD3B7 HSPB1 HSPB6 HTATIP2 HTR1D HTR7 ICAM1 ICAM3 IER3 IFI30 IFT22 IGFBP2 IGFBP4 IGFBP6 IGLL5 IKBIP IL10RB IL13RA1 IL15 IL18R1 IL1R2 IL27RA IL2RB IL4I1 IL7 IMMP2L IMPDH1 INHA IRX5 ISG20 ITGA3 ITGA5 ITGB5 ITGB7 ITGBL1 ITK ITPKA JADE3 JAML KCNH2 KCNN4 KDELR2 KISS1R KRABD3 KRT17 KRT18 KRT7 KRT8 KRT80 L1CAM LBH LCK LDHA LENG9 LGALS1 LGALS3 LIF LILRA5 LILRA6 LILRB3 LIMK1 LIPT2 LITAF LMAN2 LMNA LOX LOXL1 LPCAT1 LRPAP1 LRRC15 LRRC61 LRRC73 LSM6 LSP1 LTB LTBP2 LY75 LZTS1 MALSU1 MAN1A1 MANBA MAP1LC3A MAP3K7CL MAPRE3 MARCO MBLAC1 MCEMP1 MDH2 MDK MED10 MED7 MEDAG MEFV MET METRNL METTL23 METTL27 MGAT4B MGMT MICALL2 MKRN1 MMAB MME MMP1 MMP10 MMP11 MMP13 MMP14 MMP19 MMP2 MNMIP1 MOB2 MOCOS MOSPD3 MPO MPZL2 MPZL3 MRM2 MRPL23 MRPL36 MRPS33 MRPS6 MT1E MT1G MT1H MT1M MTHFS MTMR14 MUL1 MXRA5 MXRA8 MYL12A MYO1G MZB1 NAGLU NAGS NANS NAP1L4 NCEH1 NCF2 NDRG1 NDUFB2 NDUFS6 NFE2 NFKBIE NFKBIZ NGFR NHERF2 NIPAL2 NKG7 NKX3-1 NMNAT3 NMRAL1 NNAT NOD2 NOL3 NQO2 NRG1 NRP1 NRXN3 NSUN5 NT5M NTAN1 NUDCD3 NUDT18 NXPH4 OGFOD3 OLFM1 OLIG1 OLIG2 OSBPL5 OSCAR OSGIN1 P2RX1 P2RY2 P4HA2 P4HA3 P4HB PAMR1 PARVB PCBD1 PCDH15 PCDHGB2 PCOLCE PDAP1 PDCD1 PDGFA PDGFRL PDIA4 PDLIM1 PDLIM4 PDZK1IP1 PF4 PFKFB4 PGBD5 PHB2 PHETA2 PHF11 PHLDA2 PICK1 PIGT PINLYP PITHD1 PJVK PLA2R1 PLAUR PLBD1 PLD3 PLEKHF1 PLK2 PLOD3 PLP2 PLPP5 PLTP PNPLA4 PODNL1 POLD4 POR PPBP PPCDC PPCS PPM1J PPM1M PPP1R16A PRKAR1B PRKRIP1 PRSS36 PSD4 PSMC2 PTGER2 PTGES PTPN18 PTPN2 PTPN7 PTPRN PTPRN2 PTX3 PYCR3 QSOX1 RAB27A RAB34 RAB38 RAB42 RABGEF1 RAC1 RALB RARRES1 RARRES2 RASSF10 RASSF7 RBP1 RCC1L RELB RELL2 RENBP RETN RFX8 RGS14 RGS3 RGS7 RHCG RHOD RIC8A RILPL2 RNASEK RNF135 RNF175 RNH1 RNLS RPA3 RPL13 RPL15 RPL18A RPL29 RPL3 RPL30 RPL39L RPL5 RPL7A RPP25 RPS11 RPS18 RPS19 RPS3 RPS4X RRAS RUNX1 S100A11 S100A13 S100A4 S100A8 S1PR4 SAA1 SACK1H SCG5 SCN9A SDC1 SDC2 SDC4 SDS SECTM1 SELENOM SEM1 SEPTIN1 SERGEF SERPINA5 SERPINB1 SERPINB6 SERPINB8 SERPINE1 SERPINE2 SERPING1 SERPINH1 SEZ6L SEZ6L2 SFN SGMS2 SGSM1 SH2D2A SHARPIN SHISA5 SHISA6 SHPK SIL1 SIRPG SIRT3 SKAP1 SKAP2 SLA2 SLAMF6 SLC10A3 SLC11A1 SLC16A3 SLC17A9 SLC25A20 SLC25A22 SLC2A3 SLC35G2 SLC35H1 SLC39A13 SLC39A4 SLC45A1 SLC4A3 SLC61A1 SLC66A1 SLC66A3 SLC67A1 SLC6A6 SLC8B1 SMAGP SMIM10L2A SMIM20 SMIM30 SNX10 SNX21 SOCS1 SOCS3 SOD3 SOX8 SP6 SPAG4 SPDYE12 SPDYE21 SPON2 SPP1 SPR SRD5A3 SSBP1 ST3GAL4 STAT4 STC1 STEAP1 STEAP2 STEAP3 STOM STOML1 STX1A STYXL1 SUMF1 SYNDIG1L SYTL2 TACSTD2 TAGLN2 TAX1BP3 TBC1D10C TBL2 TCAF2 TCIRG1 TCTA TENM2 TEX264 TFR2 TGM2 THBD THBS1 THOC7 TIMM22 TIMP1 TLNRD1 TMBIM1 TMED9 TMEM100 TMEM150A TMEM171 TMEM176A TMEM177 TMEM205 TMEM26 TMEM35B TMEM60 TMEM70 TNFAIP2 TNFRSF10C TNFRSF11B TNFRSF12A TNFRSF14 TNFRSF18 TNFSF12 TNFSF13 TNFSF14 TNFSF4 TNIP1 TNNT1 TOMM7 TP53I13 TPP1 TPRA1 TRADD TRAPPC1 TRAPPC14 TREM1 TRNP1 TRO TSLP TSPAN13 TSPAN2 TSPAN4 TSSC4 TTYH3 TUBA1C TUBB2A TUBG2 TWIST1 TWIST2 UFSP1 ULBP2 UNC119 UPP1 VAMP5 VASN VDR VEGFC VENTX VGF VIT VMP1 VSTM1 VWA1 VWC2L WFDC2 WIPI1 WIPI2 YDJC YIPF1 YKT6 ZC3H12A ZCCHC12 ZDHHC12 ZDHHC18 ZNF394

Column: Table_3.xlsx-hubgene_survival_related-gene_name; Table_3.xlsx-hubgene_survival_related-Probe; Table_3.xlsx-hubgene_survival_related-Gene_ID
Caption: ssMSGs ( Supplementary Table 2 , hubgene.survival.related.xlsx). A total of 24 hub genes ( **Supplementary Table 3**)  Click here for additional data file
Genes (24): ARPC1B CD68 COL5A1 COL6A2 CSTA CTSB CTSZ DENND2D DOK3 FN1 HK3 ITGA5 LILRB3 MAN1A1 MYO1G NCF2 NOD2 OLIG2 OSCAR PTPN7 SERPINH1 SOX8 TNFSF13 VDR
